Paper: PMC3576836
Source: Rummagene, which extracts columns of genes from supplementary tables. Genes are given as human symbols even where the study used another organism, and not in the table's order.

Column: v1.xml-Table_2-Gene
Genes (5): GPR39, MACROD2, MYO6, XRCC4, ZFAT
